Paper: PMC9188560
Source: Rummagene, which extracts columns of genes from supplementary tables. Genes are given as human symbols even where the study used another organism, and not in the table's order.

Column: 41598_2022_Article_13594.nxml--Target_putative_role
Genes (5): MMD, NAA25, PRTG, STARD13, TRIB2
